Paper: PMC10817728
Gene lists read by software from the paper's tables and supplementary files (Rummagene). Names were converted to human gene symbols, whatever the organism studied; row order is not kept.

Column: Table_1.DOCX-0-Gene; Table_1.DOCX-0-Ensemble_ID
Genes (14): NF2, BLOC1S5, RRM2, XBP1, BID, YY1AP1, NNMT, CAPG, HSPB1, AURKA, HBA1, GCLC, STEAP3, GDF15

Column: Table_1.DOCX-1-Gene
Genes (70): TNFSF13, TLR2, IQGAP1, CREM, FOSL2, SLC66A3, IFITM2, DOK3, CSF1R, MXD1, CD86, KYNU, CD68, CD93, S100A11, CYRIA, EMB, SAMHD1, IL1RN, METRNL, CCL17, CCL18, PTPRC, PLAC8, NFIL3, SH3BGRL, FPR3, IL27RA, TLR4, GPR65, CD163, TMEM123, THBD, GPR132, HLA-DMB, LYZ, HLA-DQA1, PTPN7, HLA-DRB5, DSE, PIM1, MS4A7, ARG2, CCL23, CXCR4, FCGR1A, CD74, SOCS3, CIB1, MRC1, TGFBI, ITGA4, VOPP1, SYNGR2, PLTP, TREM1, FXYD5, PDE4B, CYTH1, FGR, CD80, CIITA, PLBD1, MS4A6A, BHLHE40, SPINT2, CCL2, IL10, CYBB, CCL7

Column: Table_2.XLSX-Sheet1-Ferroptosis-related_genes
Genes (240): MAPK1, ALOX5, GOT1, SP1, CDKN1A, CD44, DUOX2, HELLS, MTOR, HIC1, GABARAPL2, ALB, MTDH, EIF2S1, NOX4, BACH1, PIK3CA, LAMP2, HRAS, HBA1, NQO1, PSAT1, GABARAPL1, BRD4, ANO6, GPT2, EIF2AK4, MAP1LC3A, G6PD, CISD2, ATF4, ATF3, PLIN2, NCF2, CAPG, ZFP36, RRM2, NOX5, MT3, FLT3, JDP2, SNX4, FH, OTUB1, LONP1, DRD5, YWHAE, SLC2A12, ATG13, FANCD2, SLC2A1, ATG5, IFNG, ULK1, NFE2L2, SLC3A2, XBP1, HMOX1, ASNS, SQSTM1, LURAP1L, ATM, WIPI1, FTMT, GLS2, HMGB1, ZFP69B, ZNF419, HNF4A, IREB2, MYB, GABPB1, GPX4, GCLC, RELA, TF, ABCC1, NOX1, HAVCR1, ATG16L1, AIFM2, HIF1A, PRDX1, VLDLR, RPL8, KEAP1, CDO1, STMN1, JUN, CAV1, BMAL1, ANGPTL7, DRD4, STAT3, SLC2A6, SLC2A3, SESN2, CHMP6, MAPK14, ACSL4, PRDX6, ALOX15, SLC2A14, LPCAT3, EGLN2, TGFBR1, CISD1, ATG3, MAFG, TUBE1, CARS1, SCD, BECN1, ATP5MC3, CDKN2A, HERPUD1, SIRT1, SLC38A1, STEAP3, BNIP3, DUOX1, LPIN1, GCH1, ARRDC3, AKR1C3, ATP6V1G2, NOX3, RB1, NFS1, TFAP2C, ALOX15B, TP53, IDH1, ACO1, MT1G, TRIB3, ATG4D, KRAS, NGB, CYBB, CBS, SLC7A5, WIPI2, CA9, CXCL2, TFR2, TXNIP, MAP3K5, UBC, FADS2, BAP1, AURKA, MUC1, ALOX12B, FBXW7, NCOA4, ULK2, PANX1, DDIT3, ACVR1B, ISCU, FTH1, CHMP5, HSPB1, SLC7A11, VEGFA, RGS4, HSF1, ALOX12, TP63, HSPA5, GDF15, BID, AKR1C2, ENPP2, PEBP1, SLC2A8, PML, IL6, ZEB1, ALOXE3, EGFR, SRC, DDIT4, OXSR1, NF2, TFRC, YY1AP1, PROM2, CHAC1, HSD17B11, HAMP, PLIN4, ATG7, PTGS2, MIOX, SOCS1, TXNRD1, SCP2, NNMT, DPP4, ACSF2, SLC1A5, AGPAT3, PRKAA1, DUSP1, NOS2, MAPK3, GPX2, SRXN1, FTL, TMBIM4, PHKG2, IL33, NRAS, RIPK1, MAPK9, TLR4, ACSL3, MAPK8, TNFAIP3, EMC2, SAT1, DNAJB6, TSC22D3, KLHL24, SETD1B, HILPDA, SLC1A4, EPAS1, ELAVL1, PCK2, VDAC2, PRKAA2, PGD, CEBPG, SELENOS, AKR1C1, CS, SLC40A1

Column: Table_3.DOCX-0-id
Genes (238): JDP2, ACSL4, DRD4, FH, KRAS, SLC7A5, EPAS1, SELENOS, TFAP2C, ZNF419, EGLN2, OXSR1, HSD17B11, STMN1, HIF1A, CEBPG, AKR1C3, SQSTM1, EIF2AK4, BNIP3, SLC2A1, SLC1A5, ULK1, SLC2A6, BAP1, ATG7, PHKG2, GPT2, NGB, VLDLR, ELAVL1, CXCL2, CS, SLC7A11, DUSP1, CHMP6, CBS, GCLC, NOX3, HELLS, SESN2, IL33, TSC22D3, ATG3, ULK2, NOX1, BRD4, LURAP1L, IFNG, ATM, PRKAA1, YY1AP1, PANX1, ZFP69B, STEAP3, ALOX12B, PRDX1, AKR1C2, AURKA, YWHAE, BID, GCH1, HBA1, PRDX6, SRC, CISD2, DUOX2, NOS2, PLIN2, LAMP2, OTUB1, NQO1, ISCU, CDKN2A, IREB2, RIPK1, MAFG, JUN, TP53, LPIN1, SLC2A8, TNFAIP3, ATG13, GABPB1, LONP1, DDIT4, SLC38A1, HNF4A, PRKAA2, HIC1, DPP4, AIFM2, RPL8, IL6, ATG5, FLT3, PTGS2, PEBP1, CAPG, NFS1, SIRT1, PLIN4, ENPP2, DNAJB6, RELA, NCOA4, ANGPTL7, FADS2, MAPK1, GPX2, NRAS, CISD1, VDAC2, ATF3, NOX5, ALOX15, GABARAPL1, SLC40A1, KLHL24, FTMT, MUC1, GPX4, SRXN1, ACVR1B, ATG16L1, EGFR, MAP1LC3A, STAT3, IDH1, G6PD, SP1, MT1G, HSPA5, MT3, EMC2, TUBE1, HSF1, PSAT1, HMOX1, ALOX12, ARRDC3, ACSL3, CDKN1A, ANO6, ASNS, LPCAT3, ABCC1, NFE2L2, HERPUD1, MTDH, WIPI2, RB1, DUOX1, WIPI1, ALOX5, SLC2A14, DRD5, CHMP5, TMBIM4, CAV1, TF, DDIT3, SLC2A3, MAP3K5, UBC, NF2, ALOX15B, MAPK9, PIK3CA, ATF4, CD44, MAPK14, HSPB1, RRM2, MYB, TP63, NOX4, GDF15, SNX4, NNMT, VEGFA, MAPK3, TXNIP, EIF2S1, CARS1, FTH1, TGFBR1, HAMP, CHAC1, GOT1, BECN1, XBP1, TRIB3, TFR2, ALOXE3, NCF2, CYBB, CDO1, ATP5MC3, GABARAPL2, FTL, HMGB1, SOCS1, TXNRD1, SLC2A12, SETD1B, HILPDA, MAPK8, TFRC, ZEB1, ALB, FANCD2, BACH1, KEAP1, ACO1, GLS2, MTOR, SLC1A4, FBXW7, PROM2, ZFP36, SAT1, TLR4, HRAS, PGD, AGPAT3, CA9, ATP6V1G2, AKR1C1, SCD, MIOX, RGS4, PML, PCK2, SLC3A2, ATG4D, SCP2, ACSF2
